Paper: PMC7330943
Gene lists read by software from the paper's tables and supplementary files (Rummagene). Names were converted to human gene symbols, whatever the organism studied; row order is not kept.

Column: 12864_2020_6870_MOESM2_ESM.docx-0-Gene_Name
Caption: After a statistical analysis with edgeR using a data set of 1**2**  Additional file 2. List of DEGs
Genes (177): SMAD7, RUNX1T1, PTPRU, MYZAP, ALDH3A1, GUSB, SERPINA12, SLC19A3, HIC2, WFDC5, CDK5R1, SLC45A3, PODXL2, CHRD, PPP4R4, DBP, TMEM86A, PSAPL1, CCDC80, EPSTI1, DHCR7, ITIH5, CEMIP, TGFBI, SDCBP2, EDN1, ELOVL3, SLC6A14, PAK3, GFRA1, MC5R, CCL2, SMPD3, PLIN3, SLC7A5, ELOVL4, KRT13, ACE2, S100A8, PPM1H, TMEM106A, CYP4X1, IFIT2, NIPAL4, SLC9A2, IFI6, SLC6A1, PSMB9, FAR2, PMEL, SLC46A2, SERPINB7, CRIP1, PSMB8, RNF144A, ARPP21, IL6, CLDN8, SLC6A6, ASPRV1, SERPINE2, AQP3, TUBA8, EEF1A2, HEY2, YDJC, TMPRSS11F, AHSG, KRT78, SPINK4, IGFBP3, PTP4A3, PLEKHG1, DENND2A, FREM1, SCN3A, KPRP, ZNF575, PTGES, CACNA1G, MARCHF3, COL6A1, CD5, COL1A1, S100A7A, SOCS2, MBOAT2, ACTG2, PITPNC1, EMB, DLX2, H1-4, PDK4, SPINK7, TPM2, SLC36A2, BMPR1A, METTL27, GLDC, CALN1, PLP1, PDP2, IGF2BP2, KRT23, GJA1, CLEC3B, GABRP, AQP5, LYPD2, ATP6V0A4, ALDH1A1, TRPM6, CH25H, CPM, IL37, IL1B, RGS4, SCN9A, CDSN, YOD1, SLC37A2, DGAT2, THRSP, CSRP2, GSDME, ADAMTS14, SLC16A1, KRT38, PCOLCE, ADCY1, STMN2, COL6A3, TNFRSF11B, TYRP1, COL1A2, TRPM1, SEMA3D, PLIN4, ABHD12B, VTCN1, IL36RN, TNFRSF18, TMEM266, CA6, TNFSF18, KRT4, IL20, COL27A1, LYPD5, LRRC36, ELF3, MLANA, PLS1, SOAT1, XK, GGCT, SLC38A4, SLC10A6, SPINK6, TSPEAR, RGN, IFITM3, NRCAM, MMP7, TPPP3, SETBP1, TPRG1, H2AC6, NSG1, ACSM3, ELAPOR2, CRISPLD1, H1-3, FA2H, DUSP2, LRP2, LSP1

Column: 12864_2020_6870_MOESM4_ESM.docx-0-GENE_NAME
Caption: Reference genes were chosen in accordance with the authors Bai et al. that in 201**4**  Additional file 4. Condition and efficiency of primers used for the RT-qPCR experiments
Genes (6): UBC, PLIN4, SDHA, ELOVL3, CP, KRT4
